Paper: PMC3544924
Source: Rummagene, which extracts columns of genes from supplementary tables. Genes are given as human symbols even where the study used another organism, and not in the table's order.

Column: pone.0053452.s001.xls-QTN_ALL-Unnamed_3
Caption: used in the simulation procedure. All the makers with their positions are shown in **Table S1**  The 57 SNPs with their positions in the insulin and insulin growth factor-1/FoxO (IGF1-FoxO). (XLS)  Click here for additional data file
Genes (17): AKT1 AKT2 AKT3 FOXO1 FOXO3 FOXO4 FOXO6 IGFBP4 IGFBP6 INSR PDK1 PDK2 PDK3 PDK4 PIK3R1 PIK3R2 PIK3R3

Column: pone.0053452.s003.xls-Sheet1-Unnamed_1
Caption: **Table S3**  The primer sequences for analysis of 23 identified SNPs. (XLS)  Click here for additional data file
Genes (8): AKT3 IGF1 IGFBP1 INSR IRS1 PDK3 PDK4 PIK3R3

Column: pone.0053452.s005.xls-Sheet1-Unnamed_6
Caption: **Table S5**  The genes from the IGF1/FoxO signal transduction pathway identified as being co-localized with published QTL from pigQTLdb. (XLS)  Click here for additional data file
Genes (5): FOXO1 FOXO3 FOXO6 IGFBP6 PDK3
